Gene lists read by software from the paper's tables and supplementary files (Rummagene). Names were converted to human gene symbols, whatever the organism studied; row order is not kept.

Genes (34): ADAM17, AP3M2, ARMH4, CHRM3, CLIC5, CPAP, DUOX2, FCAR, FHIT, FPGS, FUT2, GSK3B, H2BC11, HECTD4, HECW2, HLA-B, MASP2, NEFL, PATJ, PCED1B, PDE7B, PDGFA, PMVK, PRKCQ, PTGDS, SCUBE3, SERPINC1, SLC9A3, TFIP11, THBS4, THEM5, TRAF7, UPP2, XKR6
Column: 12967_2021_2802_MOESM5_ESM.xlsx-Overlap-Unnamed_9
Caption: mRNAs. Forty-four lncRNAs were predicted to overlap with 41 cis-regulatory target mRNAs (Additional file **5**)  Additional file 5: Table S5. Predictive cis-target mRNAs of differentially expressed lncRNAs

Genes (39): ADAM17, AP3M2, ARMH4, CD164, CHRM3, CLIC5, CPAP, CYB5R3, DUOX2, FCAR, FHIT, FPGS, FUT2, FXYD7, GSK3B, H2BC11, HECTD4, HECW2, HLA-B, KCNAB1, MASP2, PATJ, PCED1B, PDE7B, PDGFA, PMVK, PPP1R3F, PRKCQ, PTGDS, SCUBE3, SERHL2, SERPINC1, SLC9A3, TFIP11, THBS4, THEM5, TRAF7, UPP2, XKR6
Column: 12967_2021_2802_MOESM5_ESM.xlsx-Overlap-Unnamed_10

Genes (90): ACVR1C, ADAM28, ADARB1, ANKRD55, AP3M2, APBB1, ATF3, ATP6V0E2, BTLA, CAPN10, CAPN15, CCDC136, CCNB1, CCNJL, CENPV, CEP72, CMTM2, CYB5R3, D2HGDH, DUSP1, E4F1, ELAPOR1, EVA1C, FAM156B, FANCE, FBXL15, FCAR, FOS, FUT7, GCSAML, GNRH1, GRAP, GRAPL, H2BC11, HLA-DRB5, IGSF9B, ITGA10, ITGA3, KLHL17, LEKR1, LILRB4, LSR, LTA, MMP28, MRI1, MYBL2, NOG, NPR2, PATJ, PAXX, PBXIP1, PDE7A, PER1, PGGHG, PLCH2, PPP1R3F, PUS1, PYGM, RASSF1, RCAN2, RHPN1, RPGRIP1L, RPL7, S100P, SECTM1, SESN1, SEZ6L, SIGLEC1, SLC16A10, SPAG8, STMN3, STRBP, TCEA3, THEM4, TMEM107, TMEM156, TNFRSF13C, TPM2, TTC16, ZAP70, ZFP30, ZFP37, ZNF132, ZNF287, ZNF347, ZNF404, ZNF415, ZNF607, ZNF775, ZNF793
Column: 12967_2021_2802_MOESM5_ESM.xlsx-Nearby-Unnamed_11

Genes (91): ACVR1C, ADAM28, ADARB1, ANKRD55, AP3M2, APBB1, ATF3, ATP6V0E2, AZIN2, BTLA, CAPN10, CAPN15, CCDC136, CCNB1, CCNJL, CENPV, CEP72, CMTM2, CYB5R3, D2HGDH, DDR1, DUSP1, E4F1, ELAPOR1, EVA1C, FAM156B, FANCE, FBXL15, FCAR, FOS, FUT7, GCSAML, GNRH1, GRAP, GRAPL, H2BC11, HLA-DRB5, IGSF9B, ITGA10, ITGA3, KLHL17, LEKR1, LILRB4, LSR, LTA, MRI1, MYBL2, NOG, NPR2, PATJ, PAXX, PBXIP1, PDE7A, PER1, PGGHG, PLCH2, PPP1R3F, PUS1, PYGM, RASSF1, RCAN2, RHPN1, RPGRIP1L, RPL7, S100P, SECTM1, SESN1, SEZ6L, SIGLEC1, SLC16A10, SPAG8, STMN3, STRBP, TCEA3, THEM4, TMEM107, TMEM156, TNFRSF13C, TPM2, TTC16, ZAP70, ZFP30, ZFP37, ZNF132, ZNF287, ZNF347, ZNF404, ZNF415, ZNF607, ZNF775, ZNF793
Column: 12967_2021_2802_MOESM5_ESM.xlsx-Nearby-Unnamed_13

Genes (27): ACVR2B, CCR7, DEPDC1B, DUSP1, E2F2, E2F7, EPHA4, ESPL1, FOS, GNB4, GRPEL2, JUN, MTUS1, NEO1, NME4, NOG, PEG10, PLAGL2, PLCG1, PTPN13, RRM2, SEMA4C, SESN1, TRAT1, TRIB1, UBE2D1, ZNF566
Column: 12967_2021_2802_MOESM6_ESM.xlsx-Sheet1-Unnamed_2
Caption: miRNAs and mRNAs involved in EHI patients, lncRNA-miRNA-mRNA networks were constructed. A total of 1**6**  Additional file 6: Table S6. Experimentally validated miRNA-mRNA interactions from miRTarBase in ceRNA network

Genes (8): AP3M2, BTLA, CYB5R3, FCAR, GRAP, H2BC11, SEZ6L, ZAP70
Column: 12967_2021_Article_2802.nxml--mRNA
Caption: investigated non-intergenic lncRNAs that overlapped with mRNAs. Forty-four lncRNAs were predicted to overlap with 4**1**  Several potential cis-regulatory DE lncRNA-mRNA pairsFCARHIST1H2BJCYB5R3AP3M2SEZ6LGRAPZAP70BTLA

Paper: PMC8015739
